Paper: PMC9204528
Source: Rummagene, which extracts columns of genes from supplementary tables. Genes are given as human symbols even where the study used another organism, and not in the table's order.

Column: etm-24-01-11387.nxml--Gene
Caption: method after normalization to β-actin (12,13). For this procedure, SYBR®-Green Premix qPCR and primers (**Table I**)  Primer sequences used for PCRIL1βCCL3CCL4IRF5MMP7MMP9SPP1β-actin
Genes (6): CCL3, CCL4, IRF5, MMP7, MMP9, SPP1
